Paper: PMC11063905 (part 5 of 15)
Gene lists read by software from the paper's tables and supplementary files (Rummagene). Names were converted to human gene symbols, whatever the organism studied; row order is not kept.

Column: mmc2.xlsx-Table_S3-Basal
Genes (2495): ZBP1, MEIOB, DKK1, CABS1, TUBA3C, OR4D1, ZNF474, MAGEA11, CDSN, OR2T5, KRTAP5-7, OAS2, CDX1, RSPO2, DEFA6, MIOX, GNG8, BCAN, GJB4, ZNF735, BLID, OLIG1, DEFA1, CCDC185, RYR2, ZIM3, KRTAP2-1, QRFPR, VNN1, FGF5, ADCYAP1, NKX1-2, MROH5, TBC1D3C, TAS2R1, BARHL1, CPNE9, TEDC2, KLK9, TRIML2, PGLYRP1, IQCF5, NPFFR2, RGS7, FNDC7, TNP1, KRTAP21-2, LEFTY2, KLK12, TICRR, KRTAP8-1, OR1I1, CDHR2, OR7G1, OR7G2, GRID2, BCL2L14, CXCL9, APOBEC3B, CELA3A, TDRD1, PRR35, OR10D3, FAM9B, PRB2, EN2, ACP7, FOXL3, BPIFB4, FCAMR, BMP15, MMP20, CFAP74, MAPK8IP2, PSMA8, ACER1, ODAD2, CAGE1, CSMD2, GBX2, LY6G6D, OR5T3, GALP, CHST6, NKX3-2, OR56A4, NANOS2, KRT78, XDH, GAGE2E, SOX8, ADAD1, SLC18A3, SPANXC, CCNE2, KIF2B, FAM25A, SULT1E1, OR2M7, ANKS4B, L1CAM, PLSCR5, TRIM43, PLA2G2D, MAGED4B, CNMD, FAM163B, SYT8, APOC3, B3GNT7, SNPH, FAM9A, UPK1A, RTN4RL2, CLPS, TRIM64B, CARD18, GSC2, CYP27B1, GPR158, TMEM145, SKOR2, EFCAB10, KRTAP6-3, MUC2, HSF5, OR13C4, GJD4, KHDC3L, MAGEA9, H2BC7, OR13H1, IFNB1, STRA8, IGFBPL1, ZNF723, FOXC1, PDCL2, BHLHE23, SLC26A7, OR1D2, GLT6D1, KRT38, OR13D1, TMEM270, KRTAP21-1, HTR1D, FBXO43, NIBAN3, KRT12, KRTAP9-8, CFHR4, OR2B6, LCE3D, KRTAP19-5, DCAF4L2, MTNR1B, SMR3A, ANKUB1, WNT10A, ANLN, LAMB4, SPATA16, IFI27, VSTM2B, KRTAP1-5, CCNP, H2BC12L, RUMY4, DEFA4, CDC20, LGALS7B, OR4F17, KRTAP17-1, SKA1, POTEB2, CAPN6, KCNB2, NEUROG1, MMD2, HTR2C, GOLGA6L6, APLP1, SSTR4, HLA-G, SIX2, TFAP2D, ACTL7B, SEBOX, SLC1A6, BIRC5, OR2AP1, CALHM3, CYP2A13, CCDC166, SPANXN4, LAMP3, MS4A15, LIN28B, SEC61G, KRTAP4-6, AQP12A, NR5A1, KRTAP2-2, ZNF177, DEFB110, KRTAP20-2, NCAN, MRGPRG, SUN5, DBX1, GAL3ST3, BPIFB3, PPP1R2C, IL37, KIAA1549L, TMEM151A, GJB6, SDR9C7, CASR, AQP4, NLRP10, MORC1, SKA3, HS3ST6, ELAVL2, LMO1, PNMA6F, EPHX4, CWH43, NPSR1, TEX19, MATN4, OR8I2, SSX2, GJB2, FGF23, GK2, KRTAP9-7, SLC6A12, LRRC14B, TAS2R46, MAPK4, SMC1B, PNMA5, GAST, WFDC5, P2RX2, KRTAP7-1, OR14J1, MKRN3, SPDYC, SLC15A1, OR2D3, KRTAP5-6, IFNL3, SLC6A13, CIMIP2C, ERVV-1, KRTAP4-11, OR6C6, KRTAP20-3, UGT1A6, WFDC1, PROZ, ZAR1, TYRP1, KCNMB2, INSRR, LBX1, TRPM8, TMEM92, DSC2, BSX, GTSE1, IL12RB2, DIAPH3, HES6, OR6Y1, SLC2A2, SPMIP9, OCA2, GRXCR1, PRY2, APOC4, GRIN2A, FTMT, FAM9C, FGFR3, GSX1, QRICH2, GALR2, KCNJ18, PI3, FOXH1, SLC25A47, CYP11B2, LIX1, CT45A10, NR2E1, VRTN, CDH19, KIF18B, C2CD4D, TBPL2, FBN2, TOP2A, KRT75, CHRNA4, HMX3, SHC4, PRR23B, TMEM158, JAKMIP2, NUF2, RDM1, ACOD1, CXCL10, TAS2R30, DEFB136, GDF2, OR51D1, TYMS, PRR20E, RNF17, GALNT13, TBC1D3E, ADGRE3, CD5L, ADAMTS19, MGAT4D, LSAMP, PCSK9, SAGE1, CLDN9, OR2AG1, OR6K6, FOXL2, C1orf141, SPC24, NPPB, PRR11, H2AC19, MUC5AC, KCNK9, MFAP2, ZNF726, USP17L13, ZPBP2, PNOC, OR8K5, H1-3, DEFB1, TAF7L, ACBD7, SERPINA2, CCR7, SP8, SPATA21, FANCA, ERMN, SMIM36, CAPNS2, CLNK, SLC13A3, TAS2R16, OPRPN, CRACD, OR4Q3, NKX2-3, SPACA3, FAM25C, FOXC2, DAZL, OR5B17, CLEC2L, HELT, CCDC60, OR4C6, BRME1, CRISP2, IL36RN, HSD3B2, MGAT5B, TROAP, GARIN1B, OR4X2, SP7, SULT2A1, TRIM49D1, CEACAM7, SAPCD2, OR52A1, HEPHL1, CALCB, LPO, FAM135B, VHLL, TRAT1, E2F7, RCOR2, PRR20G, PRAMEF19, KCNG1, OR4D2, OR5M9, EVX1, SIGLEC12, LCE1F, TCP11X1, TMEM215, OR4F5, HTR6, CSHL1, OR6C75, OR56A1, OR2AT4, TRIM15, OR2G2, TREML4, OR4K13, CD8B2, C4BPA, SUPT20HL2, PRL, DRC7, UNC80, TAS2R40, SLC6A19, IFNA4, IL5RA, OBP2B, CDCA8, IFNL4, OR8D4, RGPD2, KCNE5, CILP2, FGG, GABRQ, CFC1, C19orf81, AQP12B, BECN2, OR6M1, VWA5B2, ASIC5, C1orf94, INSL5, OR13C9, TMEM271, SCN10A, CRCT1, CNTNAP4, KRT86, GPR52, OR6N2, BYSL, RTKN2, SLURP1, TSGA10IP, VMO1, IL11, NFILZ, HAGHL, ATP4B, GDF5, OR2T2, OR1N1, CYP2B6, IL4I1, CLEC4M, PAGE1, VCX3A, RBP2, CEMIP, CPB2, OR52E5, F2, NELL1, LMNB1, GTSF1, IL36B, PAGE4, UBE2C, GJA10, GDPD2, MCM10, HSFY2, SQLE, P2RX3, CDH7, ATE1, KRT81, PAGE3, OR4N2, OR2T1, MIXL1, SHD, OR10AG1, IL21, KRT84, TRIM64C, IL26, CCDC172, OR5D14, MSGN1, CCL17, OR2W1, IGFL1, SOX3, FOXQ1, STEAP1B, LCE4A, CELF3, OR4K5, CLDN14, PHEX, PFN3, PDCD1, DLX3, TLX1, DEFB129, ONECUT3, LCN9, BUB1, RIMBP3, TAF11L12, OR4F6, VAX1, RHO, CA10, SOCS1, FAM133A, TMEM132D, PATE1, TPX2, PDE6H, NEFL, PAGE2, NPTX2, WNT7A, LY6D, PRSS55, OR6S1, PNMA6E, CHRDL2, LCE1A, MCF2, LCE5A, LEUTX, CLEC4D, UPK3B, TXNDC8, LHX8, PCSK1N, LRGUK, OR14I1, COMP, ISL1, CST2, ONECUT2, PAH, TAC3, CALML5, UBE2NL, ULBP2, MT1HL1, COL20A1, KCNK12, RHCE, NLRP7, ZAN, MAGEA1, ATP1A3, KRT4, KIF1A, TMEM225, NIPAL4, NKAIN4, ACSL6, AMTN, H2AC1, OIP5, GALNTL5, SOHLH1, SLC6A7, FEZF2, OR4A16, TMIGD1, OR10H3, SLC26A9, TNP2, CIB4, ITPKA, KRTAP12-2, KIR2DL4, HRK, MAGEA6, PITX1, KRTAP10-5, AMY2A, COL6A5, GLDC, XAGE1A, SUMF2, SPATA31G1, H2BC9, ADAM7, KCNJ6, XAGE3, RNF113B, SERPINB13, CNTN6, MOBP, ESPNL, CFAP65, MT1H, PCDH10, SCUBE3, DPPA2, BNIP5, SST, CD1B, USH1G, OR8H1, HMMR, TMEM229A, ZBBX, GPR149, OR7E24, FUT7, ETV7, CDKN2A, OR5V1, OR12D2, TTC24, SERPINB12, H2AB2, CHRNA6, OR2AE1, SLC5A8, LANCL2, GABRA3, XKR3, HOXC13, MAEL, XAGE2, DCANP1, KRTAP10-6, CDCA2, KREMEN2, CLDN10, TENT5D, HOXD13, TUBB3, SMCP, H3C13, PRSS33, TMCO5A, BTBD16, SPATA31A3, CCK, SI, HCRTR2, TPTE2, MDGA2, OCSTAMP, LOC102724652, SP6, ICAM5, NBPF6, PRSS38, DHDH, TPD52L3, KLF1, IL22, SPRR2E, RGSL1, SACK1C, H3C4, FABP1, VCAM1, SMIM43, PTTG1, PGLYRP4, OR2Y1, TRIM60, COL11A1, FBXW10, OR1J1, SERPINB4, OPRD1, KRT34, PCDH20, ISG15, OR7D4, GRK1, OR56A5, ORM1, WFDC12, CA1, OR2AJ1, FGF9, TBX20, GH2, SLC17A2, FAM81A, ARTN, MINAR2, TFR2, H3Y1, PRDM14, OR1M1, BSPH1, LCE1B, CTAG1A, OR5M11, GABRA5, TCL1A, MAGEB4, CTAG1B, NKX2-2, RTBDN, F11, MAGEB10, NOTUM, LRTM2, SPANXN3, PASD1, TMEM191B, OR10A4, SPACDR, RNASE10, ECE2, CFAP141, SSU72L6, GPX6, HOXC11, MAGEA2, GABBR2, OR10K1, H3C11, DPP10, OR10Z1, AOC1, PPIAL4G, ANKRD60, ZNF679, GREP1, CELA1, CT45A1, C19orf33, KCNQ2, H4C14, CRYAA, OR5H1, KCNJ4, ZP2, COCH, PTTG2, ASZ1, FANCI, TMEM207, MYBL2, TGM7, C1QL4, OR11H2, CCR4, KCNK18, CNDP1, RFLNA, OR7C2, OR2M5, ART3, ALX1, NKX2-5, HSD17B6, MOS, SLC17A3, PANX2, TPRX1, H2AC17, KLHDC7B, AGXT2, SLC5A5, WFDC11, PRAMEF33, KRTAP5-3, XKR7, CYP2C18, MC5R, OR9G1, KIRREL2, ZFP42, NR1H4, CPLX4, NEUROD4, ATCAY, TFAP2E, C12orf56, CELF4, GRIK2, ACE2, FBXO39, OR8A1, APOBEC1, CTNNA2, LINGO3, OR52N2, DPYSL5, OR51I2, TTLL8, UBTFL1, GPR148, HSPA6, FGF3, H2AC12, OR52N5, MAP7D2, ITPRID1, PNMA3, OR10T2, OR10G2, NPHS2, DEFB4A, TRIM49, TEX101, DEFA3, PLPPR3, ASF1B, BATF2, FOLR3, H2BW2, BHLHA9, NPAP1, OR51G2, H2BW1, CLPSL1, KRTAP1-4, GDAP2, H3Y2, OR2T34, CMTM5, XAGE5, DPEP1, TRPV4, PAQR6, NYX, IL3, HMGA2, SERPINB2, TIGIT, HNF1B, GUCA1C, DEFB126, NT5C1B-RDH14, IGFL3, SLC5A12, RGS8, CD177, PRR18, OR2J2, MEIOC, SHISAL1, SLC6A18, EPYC, ANHX, TRIM51G, SPP1, KCNJ10, NAA11, VSX1, PRR9, SLC7A5, KRTAP4-1, VCX2, DMRTA2, H4C12, REG1B, PHGDH, ISX, HYAL4, IZUMO2, ZP4, OR5K3, C8orf74, SLC17A1, NFE2, CCDC198, TMSB15A, CGB8, HCN2, H1-1, MS4A1, OR6C65, DMBX1, ADAM18, VGLL1, RFPL1, GNAT2, EGR4, SP9, TNFRSF18, UBE2U, H3C10, AMER2, HLA-DQB2, ORC6, OR10J1, CXorf49B, MYCN, CCNE1, SYNGR4, EPPIN, PRR7, HSFY1, IL9R, NPHS1, DEFB135, OR4K3, TMOD4, KRT16, KRTAP10-10, DEFB118, OR4C46, SELL, PON1, CABP2, NTMT2, PCSK1, SLITRK3, GPR12, C1QTNF8, HTN3, ASB18, ZBTB8B, SLC17A4, SOST, OR5AC2, TPTE, PRAMEF9, SLC6A5, KRTAP4-12, SNORC, CSMD3, CLDN2, TDRD9, NEK2, EZH2, POU5F2, RTL4, MAB21L4, SATL1, MTFR2, PSPH, OR5M1, KRTAP4-2, DRD5, H2AC16, OR51F2, SLCO1B3, PSAPL1, PLPPR5, OR2T35, FGF4, TPSD1, GARIN3, IL21R, DNAH17, DYTN, KRT72, NLRP9, RIT2, DCHS2, LRRC15, HORMAD1, ARL9, KRTAP9-1, FRG2, USP17L15, TSPYL6, CPN1, NPS, RASL11B, CDX2, MAGEA8, KCNK17, PRAC1, TMEM72, CD207, PNLIPRP2, OR2I1, OR5AU1, ECEL1, NEUROG2, LCE3E, ZBTB32, SSX4B, RHOXF2, DLX5, CD1E, KISS1, RASGRF1, SPIC, MKI67, FGFR2, DYDC1, TAAR9, TAS1R3, MRGPRE, CRYGC, GUCA1A, STARD6, ORC1, CRABP1, FABP12, DCX, OR10W1, NEURL1, PAX5, MPZ, KRT31, IQGAP3, TRIP13, UMODL1, AARD, GPR119, ZSCAN10, PCLAF, RSPO4, CCR5, SLC12A1, STAP1, GPHB5, RFX4, CCDC192, PCDH15, AUNIP, CTSE, OR51Q1, HBE1, H3C7, MS4A13, AURKB, NUSAP1, MCM4, RTP2, SLC13A1, LCE2D, KRT83, IZUMO1R, COL11A2, TBC1D3H, CTAG2, CLEC7A, PAX2, LRIT2, GOLGA6L2, PYDC2, SERPINB11, SCGB3A2, PRDM13, GATA5, HMX2, IBSP, MC4R, C4orf51, FAM181B, OR3A3, SUMO4, ZC3H11B, NMU, LCE6A, MAGEA10, SCRT2, HTR5A, FOXD4L6, LY6L, KRTAP13-2, GAGE1, FXYD4, PRR20A, CRISP3, TBX22, ZIC2, SLC24A2, TINCR, GAD1, ADGRG2, TREML2, ADGRF4, TCHH, POU3F4, CLIC3, SEMG2, CNGB1, KRTAP5-10, SPRR4, NBPF4, DEFB107B, SLC34A3, TRIM55, LCE3C, NPPC, MEX3A, CHD5, HRH3, SPANXD, E2F2, SPRR1B, GSTA5, IGLL1, CREB3L3, CT83, KRTAP19-6, H2BC1, MNX1, ACTRT2, SOHLH2, CD1A, DEUP1, OR10P1, H2AC21, PRAMEF5, CLEC18A, HNRNPCL4, OR14A16, NCAPG, SPRR2B, SSUH2, FUT5, PDHA2, ACSBG1, CYP11B1, LELP1, RUMY3, H3C12, OR13C8, POU4F1, CERS3, HDGFL1, PIMREG, RBP3, OC90, PLA2G2F, SLC30A8, ADARB2, DEFB4B, CA6, CYP2W1, MCHR2, TNFSF18, ACTL6B, SCRG1, TNFRSF9, TAFA3, GABRR3, KRT6A, SSX2B, KLHL34, KRTAP13-1, ALKAL1, MAGEB1, IRF4, HASPIN, ZPLD1, FOXJ1, CDRT15L2, IL17REL, NKX6-3, CDHR1, H2BC11, CABP7, H2AC11, CALR3, IL1A, LCE1D, CKAP2L, HBQ1, OR52E8, TLE7, ZNF722, OR4E1, OR5B3, TBC1D3I, GLP1R, PACSIN1, GJB3, ERVH48-1, RETN, ADCY8, KRT73, VSTM2L, OR13C3, MBD3L5, CCNB2, NXPH1, SALL3, MOXD1, GBA3, BMP10, DLGAP5, OR4C3, HMX1, OR1D5, H2AC14, OR5D18, IGFL4, UGT1A4, CCKBR, OR2D2, NPW, SYNGR3, GLRA2, SIX6, H2AC13, OR10C1, BICDL1, OR4K15, LCN2, DNER, UGT2B10, MBD3L1, KRT2, TAS2R50, OR8D2, ATP12A, FZD10, SPACA1, DGAT2L6, DPPA5, HGFAC, KHDC1L, FEZF1, C12orf71, DLX6, KRTAP10-11, IFI6, COX7B2, H3C14, KRTAP5-11, GABRA1, PRAME, FUT3, LHX9, OTOS, ACTRT1, ANKRD62, LHX2, UGT2A1, TMEM40, PTPN7, PRB3, WDR87, COL2A1, KRTAP10-7, SLC6A15, MAGEB18, ZNF729, CRTAC1, KLK4, OOSP2, KCNA10, CTXN1, PTPRN, CBY2, OR3A2, OR5D16, TRIM49B, PRSS41, TAAR1, PLEKHF1, TCP11, ROPN1, PRB4, MAGEB6, KLRG2, IGF2BP1, TNFSF15, CRHR1, PAGE5, RTP1, LEMD1, DEFB114, EPGN, MC3R, BMAL2, H2AC18, MEPE, DLK1, OR4C5, LTA, DEFB103A, LGSN, CAPN14, ZNF705D, SNAP91, KRTAP19-8, RXFP3, E2F1, SFRP5, ANKRD63, LBP, CROCC2, C1QL2, TNIP3, SLC28A1, S100A2, IFNA7, BPIFB6, UPK1B, RNF182, NCAPH, MAGEA12, C4orf17, OLFM4, CLEC5A, COL26A1, FMR1NB, LKAAEAR1, KIAA1755, NANOGNB, GRM5, CCNA1, DIPK1C, NGB, FBN3, PABPC1L2A, NLRP11, AMY1C, SLC38A5, CHST8, ATP6V1G3, TDRD15, PRAMEF13, LRFN2, GPR15LG, FNDC1, KRTAP20-4, F12, ADAMDEC1, MESP2, KIF23, ENTPD8, OR6X1, DEFB123, TEX11, MATN3, HOXB9, TMEM82, RDH12, HDAC9, KLK14, KRT82, ZIC5, LYPD1, LGALS13, TMEM132E, CDCA3, USP17L10, FDCSP, UGT1A1, KLF17, SALL4, PDYN, LINGO4, TCL1B, KRT77, CHST4, TMSB15B, IFNG, TLX3, FFAR1, KIFC2, CALN1, FOXI3, DKK4, SPATA19, NKX2-6, MMP8, ITIH6, PRAC2, RHOXF2B, BPIFA1, CLDN6, SYCP1, OR2T7, H2BC14, GUCA2B, OR2T12, NPVF, LRP8, MUC13, POU2AF1, H4C1, PRDM9, MAGEB6B, ITLN2, IGSF11, CDT1, C1orf105, NCR2, VIL1, IL22RA2, KIF20A, DRD3, CST6, GTSF1L, IGLON5, STIL, OR5AN1, IDO1, CCL19, PIRT, OR4A47, CHIA, EDDM3A, RALYL, PIF1, LYZL1, TMEM95, SLC16A3, PBOV1, MMP3, LHFPL4, CACNG8, RBM46, TRIM48, MC2R, PNLDC1, DEFB105A, TAAR6, AMDHD1, CLEC18C, SPRR2G, BLM, PPIAL4E, DEFB124, LCN1, AIM2, CERS1, IVL, SLC22A24, MARCHF4, OR2B3, NOG, APCS, CLTRN, PANX3, ATP2B3, HNRNPCL3, SLC17A8, C10orf67, RPRM, GRIN2C, B4GALNT2, SPACA7, SLITRK1, MS4A5, RHBG, CDH16, GRIN2D, H1-4, LRIT1, BARHL2, SEC14L6, SERPINA12, OR4D11, C2orf66, OR8G1, PATE3, PRAMEF8, OR6K3, NPFFR1, CEACAM6, SHISA8, ADAM21, PNPLA5, MMP12, PLPP4, GPR171, MAGEB3, CCDC179, ALPG, F8A2, OR9Q2, AKAP14, IL38, PRAMEF1, DEPDC1, RGS9BP, LAIR2, MT1B, GIMD1, TGFBR3L, CRYGA, TAS2R3, TBC1D26, PBK, CSF2, OTOG, CCL7, PROKR2, MT3, PPP2R2C, ZBED2, OR51V1, PGBD5, GNAT1, KLK1, TRIML1, CACNG2, TFF2, LGR5, TGM5, KRTAP4-8, HJURP, CPA4, KRTAP10-4, TK1, OR5B12, IQCF3, KISS1R, SSX3, ADGRG7, KCTD14, ISL2, NPIPA8, IFNA16, ICOS, CENPVL3, RXFP4, NTSR1, OR10S1, ESM1, DEFB115, HAPLN1, POMC, FGF19, SMCO2, OR6B2, SCGB1D1, PABPC1L2B, MUC4, OASL, C2orf80, PRAMEF2, SPATA31D3, TBR1, KPNA7, DCAF8L1, SEMG1, MND1, SRD5A2, PRR23C, AQP2, CNGA2, GFRA3, TIFAB, NDC80, ARL14, PADI1, KNG1, KRTAP19-1, TRIM9, H3C1, STK31, CGB3, TTLL2, TRIM49C, PAEP, RTP3, SLC2A14, TUNAR, OR8G5, ACTL7A, RTL1, LOC107983987, IQCF6, PAX7, KIFC1, SYT10, HTR3E, TEX15, OR8B4, LYPD5, KRTAP9-9, NEFH, KCNH2, MMP10, SPATA3, DEPDC1B, F7, LIM2, H4C5, H2BC26, IL1R2, CACNA1E, GJA8, EXO1, TRIM51, SCGB1D4, OR2J3, H2BC13, IRS4, CCL20, DRAXIN, CRYBG2, ACTL8, KLHL38, OR52E4, SPEM2, ZG16B, OR2K2, PLAC1, H4C4, ELOA2, KRTAP19-7, OR4B1, MBD3L2, CR2, CBLN2, GJD3, KRTAP12-4, NETO1, MLN, GPR26, ADAMTS20, AVPR1B, FGF21, TAFA4, OR2H2, IGF2BP3, WFDC6, PSORS1C2, OR11H12, SOX1, PLEKHG7, KIF2C, TNFRSF13B, STXBP5L, L1TD1, CHP2, OR52K1, PMP2, CRISP1, ZNF280A, CTCFL, OR2T29, RPTN, GABRG2, CA9, OR4F21, SLC9A4, SPATA31A1, SLC23A1, SPMAP2L, C10orf53, OR10A5, RXFP1, REG3A, EOMES, F13B, CMPK2, SPATA31A7, TMEFF1, OR1L3, LCE2C, OR1L6, CXCR5, ZNF675, MOG, ANKRD34B, POTEA, OR2M3, DAOA, POM121L12, C7orf33, MBD3L2B, TDRD12, KRTAP9-4, DUX4, PRSS2, PADI6, KCNA5, HCN4, RAX, SHOC1, KRT76, MYBPC3, VCY1B, IL12B, VWC2, POU3F2, MBD3L3, TACR3, SERPINB10, TSPY4, CSN3, UCN3, OR6B3, H4C15, PCDHA7, SSX4, SPATA31A6, MCEMP1, MBL2, OTP, HOXC12, POU3F3, OR9A4, RBFOX3, C1QTNF4, SLC32A1, SORCS3, CFC1B, KIAA0319, RIIAD1, LOC102723451, OLIG2, GSTA2, DMBT1, OR1A2, OR6C74, OR2B2, IQCF2, PIWIL3, LCE1E, NOL4, TMEM74B, TMEM179, CST4, MATN1, HAO1, TKTL1, TEX13B, OR10G7, UGT1A10, SSX1, SPANXN1, ALPI, CT47B1, SOX11, SOX14, CFAP95, MUSK, OIT3, FOXD4L3, NEU2, C6orf15, C11orf87, KRTAP4-9, BRINP3, OR4F3, ZNF479, H2BC17, SYCN, OR12D3, CDC45, CDH2, OR2AG2, FOXR2, PAX1, IQCM, RSPH6A, H2AB3, UGT2B7, NT5DC4, GZMK, HOXA11, PRB1, NKX2-4, THEM5, GAPDHS, BPI, CD79A, ORM2, ANKRD66, ETDB, H4C3, BPIFB1, ST18, INS, KLK6, KRTAP21-3, OR52E2, HTR1A, SHISA7, GPC2, CFAP47, ZNF716, NEFM, GPHA2, LORICRIN, PHKG1, OR7G3, PRG2, SCT, KCNG3, SLC2A6, UBE2T, OTX2, C2orf78, CPXCR1, FGFR4, ADAM2, HAND1, APOH, IGSF23, KRT3, HPDL, CSH1, OR12D1, PGLYRP3, PCP4, CDY2A, GOLGA6L22, PDC, FCRL4, SLC10A4, HES3, COL10A1, RLN3, KRTAP5-2, ROS1, OR6C76, OR5AK2, ZNF560, OTX1, PRSS58, KPLCE, KRT85, KIF11, KCNV1, SLC52A1, LEFTY1, PRAMEF17, UNC5D, TAS2R13, VCY, S100G, OR5W2, HPCAL4, SLC22A31, PCDH8, PLA2G2E, TBC1D3K, PRPS1L1, WNT6, CES5A, H2AB1, CHRNB4, ATOH1, DEFA5, TRPA1, CCL11, VSX2, UGT1A8, GAGE2A, SMR3B, ZNF695, LYZL2, OR2M2, PRAMEF18, OR5L2, POU6F2, SH2D5, OR9A2, CRYGB, RPRML, LRRC55, H2AC20, DNAH11, PLET1, GPRIN1, UMOD, TBC1D21, KRTAP13-3, INSL6, ELFN2, IL17A, OLIG3, PPAN-P2RY11, RHCG, POTEB3, SPANXB1, PRMT8, KRT6C, LUZP4, PPP4R3C, OR5B2, OR5BS1, MX1, C10orf120, SSX7, CDK1, H4C6, PRSS48, OTOP1, VN1R4, SMIM45, INSL4, SIX3, GPR33, TRPM5, KRTAP12-3, UNC13A, CSAG1, IFNL2, SLC35G4, KRT33B, SPATA31D4, KRT33A, OR2J1, GRM8, FCGR2A, SCEL, EZHIP, GPR151, SACK1D, RENBP, KIF14, LAD1, OR4K17, COL9A1, OR4L1, DDN, CT45A3, CASP14, SMIM34, NICOL1, CENPVL1, TAS2R38, OR5H2, S100A8, ZIC3, ELSPBP1, RGR, KIF15, MAGEA4, CCNA2, PSG3, SPRR1A, CGB1, TH, KRT71, LIPK, GARIN5B, B4GALNT1, DEFB116, OR8G3, GOLGA6L1, GGTLC2, RAET1L, CYP27C1, CST1, SLC34A1, DCD, TEX36, ALKAL2, S100A7, BEND4, CEP55, ULBP1, POM121L2, PPM1E, OR2T6, SEPTIN14, S100A7A, CPNE7, ERAS, PRM2, EYA4, FSD1, TEKT1, FOXG1, UCMA, CT45A5, CIBAR2, TAGLN3, OR2T3, IL36G, MYBL1, ADGRB1, H2AC4, SPINT4, VXN, RPL10L, SPIB, GC, FOXP3, SAMD7, UGT1A9, POU5F1B, ACAN, HTR3A, ELAVL3, H1-6, USH1C, ENTHD1, H2BC3, OR6A2, OR8U1, TGIF2LX, LHX3, FIGLA, NXPH4, AGT, ZAR1L, KRTAP19-3, OR11L1, KRTAP20-1, SLC6A17, ZFR2, GJA3, GAL3ST2, CRYBA2, C2CD4A, NXF2, MLC1, KRTAP19-2, H2BC10, FAM216B, IAPP, QPCT, ABCA13, GABRG3, CRYM, MAGEC2, OR5I1, KDM4F, OR7A10, BPIFC, SLC39A12, C11orf16, OR52M1, CNR2, SSTR3, CUZD1, HMSD, GPR84, KPRP, GUCY2F, OR6Q1, SMIM28, TAS1R2, CCDC150, C1QL1, H4C13, KRTAP10-8, TCHHL1, AMBN, CXCL17, SPRR2D, LHX5, CCR8, AIPL1, DDX4, ENTREP2, AWAT2, GPR55, NEIL3, EFNA2, IFNA14, KRTAP10-9, MAGEA3, HOXB13, ZWINT, TMEM174, PWWP4, KRTAP4-3, RIPPLY2, TEX28, NPY, KRTAP19-4, UROC1, CENPE, SERPINB7, NKX2-1, TTK, VPREB3, EXD1, HMGB4, CEND1, CEACAM18, BCL2A1, GCG, RLBP1, KRTAP10-1, PLG, LCT, CTXN3, SLCO6A1, EDN2, TBC1D3, CALCA, ARRDC5, DEFB113, OAS1, IFNK, CCL25, MUC12, BTBD18, GJD2, BSND, GRM4, C21orf140, S100A9, SLIT1, JAKMIP1, OR1F1, EPPIN-WFDC6, INSYN2A, CXCL11, RAD21L1, PRM1, GNG13, H1-5, KCNK5, CGA, RRM2, MS4A10, PHOX2A, DSPP, KRTAP5-8, NCCRP1, GFY, GPR32, RARRES1, AURKA, MAST1, LYPD8, CNTNAP2, ALX3, USP17L4, TMPRSS4, RAD51, FAM3D, RIMS2, OR10Q1, RBPJL, H2AP, SPATA31E1, OR2S2, CLEC2A, TAAR8, C11orf86, DLX2, FOXL2NB, KIF4A, FAM24A, OR5T2, MAGEB2, ERVV-2, TLCD1, TRIM67, PDX1, KRTAP16-1, FTHL17, VSTM5, RNF224, OR9I1, HTR1E, USP26, SCN1A, SPANXA2, CBX2, GZMB, OLFM3, AMY1A, SGO1, PRSS1, TMEM171, KRT9, GAGE12J, PNPLA1, GJE1, DCAF12L1, GNGT1, OR6C70, PLA2G2A, CDCA5, GML, ERFE, PRAMEF20, SPDYE8, RGS21, FXYD7, WT1, BPIFA2, KRTAP11-1, TAAR2, CDC25C, OR8B8, LRRN4, PGK2, PRSS56, KRTAP29-1, R3HDML, KRT20, NKX6-1, INA, POTEC, BHLHA15, H2BC6, PGPEP1L, KRT28, LYPD2, TCF24, H2BC18, ARSF, OVCH1, GRM2, CELA3B, KRTAP22-2, PRAMEF10, OR10A7, VCX, GUCA2A, CHAT, KIR3DL3, TMEM278, BIRC7, GABRB1, KRTDAP, P3R3URF, REM2, NOBOX, RGS4, OR6K2, MAS1, POU4F2, DMP1, LHFPL7, UNC93A, EPHX3, SLC10A2, ZNF469, OR1N2, RPS10-NUDT3, CSH2, BTBD17, ENPP3, H4C7, CLSPN, TRPC7, VCX3B, TBC1D28, SYT5, ATP10B, OGDHL, LHFPL3, FOXA2, CXCL8, OR2T11, PRR19, DEFB112, YJEFN3, HKDC1, TRIM71, OR4M2B, CAMP, CARMIL2, OR2T27, SPZ1, CLEC4C, SERPINB3, DDC, TMEM202, DEFB128, SEMA5B, ODAM, PADI3, BRINP2, FABP7, EN1, ATP6V1C2, ASCL4, CLEC20A, AHSG, IFNA10, OR8J2, UBD, TGM1, SERPINC1, OR8K1, SPRR2A, OPRK1, SULT1B1, OR9Q1, OR5M10, TUBB4A, GPR139, CNIH2, OR5J2, FZD9, CD80, NAT16, KRTAP10-3, PRAMEF14, CGB2, PDIA2, SPINK6, ATP4A, TEKTL1, CXCL5, NUTM2E, H2AC7, GLYATL3, CHST1, CLDN25, NTSR2, SPEM1, TAF11L14, PLB1, WNT1, SPANXN2, SUSD5, MYT1L, SHISA3, CTXN2, FAM47B, KLHDC8A, CHRNA9, MAJIN, OR2A12, MTNR1A, MUC16, RSAD2, ABCA4, SPO11, CLEC6A, OR2T10, KRTAP4-7, LDHC, ZNF367, LOC102724971, SLC7A11, PPP1R17, MAGEB16, SEC14L4, TAS2R39, CDX4, FRG2B, TM4SF4, OR4S1, IFNL1, BRSK2, SBSN, PRKCG, COL19A1, OR51A4, OBP2A, P3R3URF-PIK3R3, FCRLA, GPX5, EPHA7, ESX1, CACNG5, OR2H1, ERN2, CYLC1, MMP13, CENPW, RNASE9, KRTAP22-1, FADS6, IFNA21, MELK, H1-8, DDX53, DMRTB1, BARX1, KIF26B, CACNA1B, OR5D3, FSHB, FABP6, C19orf67, GATA4, B3GNT6, OR5T1, PAX4, FOXE3, LIPF, EPHA8, KRTAP3-1, CCNI2, RUMY2, SELENOV, OR2G6, KRTAP2-3, KCNG2, POLQ, TEX55, MT4, TMPRSS15, RAMP1, KCNK10, BHLHE22, OR52E6, DYDC2, FBXL13, IL13RA2, NKAIN1, CLRN1, SLC6A11, H3C8, AMY1B, CYP21A2, PAGE2B, S100P, LCE2B, A2ML1, MSLN, DRGX, H3C15, GPC5, OPALIN, DLGAP3, ATP2B2, SLC24A5, H4C2, F5, SPMIP7, FOXD3, INSM1, LCE2A, OR4D5, VGF, UHRF1, UGT1A5, OTOL1, PSRC1, RPS4Y2, MROH9, SMCO3, CDK5R2, GHRL, FGFBP1, FAM131C, FMO3, CDC6, OR51T1, USP17L17, REG4, FEV, SPANXN5, PRR32, DSG1, OR1S2, MAGEA9B, DNAH3, GARIN6, GSTA1, UGT2A3, UGT3A2, RHEX, DEFB134, HTR3B, KRTAP6-1, LCE1C, UTS2, LHFPL5, PRAMEF11, SEPTIN3, BLK, CRNN, MAGEC1, MORN3, SLC17A6, HOXD12, PLEK2, OR8D1, SOX21, KRTAP1-1, IFNA17, TRIM43B, GPR19, FSTL5, LCTL, SOX2, TRIM77, GNG4, SHH, ZIC4, OR11G2, HES2, ACCSL, TRIM10, CAMK2N2, TAS2R7, CCL1, DEFB103B
